Paper: PMC3335012
Source: Rummagene, which extracts columns of genes from supplementary tables. Genes are given as human symbols even where the study used another organism, and not in the table's order.

Column: pone.0035788.s007.docx-0-Antigen
Caption: (BD Biosciences, San Jose, CA) and stained with mixture of fluorochrome conjugated antibodies (see **Table S1**)  Antibodies used flow cytometric analysis.(DOCX)  Click here for additional data file
Genes (9): CD19, CD40, CD69, CD80, CD86, ITGAE, PTPRC, TLR2, TLR4
